Paper: PMC8983830
Gene lists read by software from the paper's tables and supplementary files (Rummagene). Names were converted to human gene symbols, whatever the organism studied; row order is not kept.

Column: Data_Sheet_1.docx-0-Target
Caption: or an alternative strategy involving iPSC-derived NPCs. The associated procedures are detailed in the **Supplemental Material**  Click here for additional data file
Genes (5): ACTB, ASCL1, GDF3, MSI1, NANOG
